Paper: PMC11396476
Source: Rummagene, which extracts columns of genes from supplementary tables. Genes are given as human symbols even where the study used another organism, and not in the table's order.

Column: ijms-25-09708.nxml-Table_1-Enzyme_Factor
Genes (7): DNMT1 DNMT3A DNMT3B DNMT3L TET1 TET2 TET3
